Paper: PMC11677893
Gene lists read by software from the paper's tables and supplementary files (Rummagene). Names were converted to human gene symbols, whatever the organism studied; row order is not kept.

Column: ijms-25-13525.nxml-Table_3-Gene
Genes (8): BECN1, CASP3, CASP8, EEF1A1, IL6, P2RX7, PPIB, RUNX2
